Paper: PMC8547974
Gene lists read by software from the paper's tables and supplementary files (Rummagene). Names were converted to human gene symbols, whatever the organism studied; row order is not kept.

Column: mmc1.docx-1-Target
Caption: Multimedia component 1
Genes (5): CD8A, IFNG, PTPRC, CCR7, CD4
